Source: Rummagene, which extracts columns of genes from supplementary tables. Genes are given as human symbols even where the study used another organism, and not in the table's order.

Genes (9): MUC16, MUC12, HLA-B, MUC6, MUC4, MUC2, HLA-A, SIRPA, HLA-DRB1
Column: srep46102.nxml--Gene
Caption: molecules include MUC16 (A.k.a. CA-125), MUC12, MUC4, MUC6, MUC2, SIRPA, HLA-DRB1, HLA-A and HLA-B (**Table 1**)  List of genes with frequent somatic mutation and copy number variation in the HPVOPC patientMUC16MUC12MUC4MUC6MUC2SIRPAHLA-DRB1HLA-AHLA-B

Paper: PMC5382706
